Paper: PMC11490838
Gene lists read by software from the paper's tables and supplementary files (Rummagene). Names were converted to human gene symbols, whatever the organism studied; row order is not kept.

Column: main.nxml-Table_1-sGenes; mmc4.docx-0-Name
Genes (5): ADORA1 ADORA2A ADORA2B ADORA3 NT5E
